Paper: PMC13628293
Source: Rummagene, which extracts columns of genes from supplementary tables. Genes are given as human symbols even where the study used another organism, and not in the table's order.

Column: CNS-32-e71164-s001.docx-0-Gene_name
Genes (17): CBX5 FEN1 GAPDH IGF2BP1 IGF2BP2 IGF2BP3 METTL3 MGMT MLH1 MPG MSH2 MSH6 XPC XRCC3 YTHDF1 YTHDF2 YTHDF3
